Paper: PMC8766744
Gene lists read by software from the paper's tables and supplementary files (Rummagene). Names were converted to human gene symbols, whatever the organism studied; row order is not kept.

Column: fimmu-12-780509.nxml--Immune_cell
Caption: correlations between EOGT and functional subsets of the various T cells. As shown in **Table 3-2**  Correlation analysis between EOGT and biomarkers of T cells in HCC in GEPIA2Th1IFN-γTNF-αSTAT4STAT1Th1-likeCXCR3BHLHE40CD4Th2STAT5ASTAT6IL13TregSTAT5BTGFβCCR8Resting TregIL2RAEffector TregTNFRSF9Effector T cellFGFBP2FCGR3ANaive T cellSELLEffector memory T cellGZMKGZMAResident memory T cellCXCR6MYADMGeneral memory T cellIL7RTfhIL21Th17IL17A
Genes (22): BHLHE40, CCR8, CD4, CXCR3, CXCR6, FCGR3A, FGFBP2, GZMA, GZMK, IL13, IL17A, IL21, IL2RA, IL7R, MYADM, SELL, STAT1, STAT4, STAT5A, STAT5B, STAT6, TNFRSF9
